Source: Rummagene, which extracts columns of genes from supplementary tables. Genes are given as human symbols even where the study used another organism, and not in the table's order.

Genes (221): AMBRA1, APOL1, ARNT, ARSA, ARSB, ATF4, ATF6, ATG10, ATG101, ATG12, ATG13, ATG14, ATG16L1, ATG16L2, ATG2A, ATG2B, ATG3, ATG4A, ATG4B, ATG4C, ATG4D, ATG5, ATG7, ATG9A, ATG9B, ATIC, BAG1, BAG3, BAK1, BAX, BCL2, BCL2L1, BECN1, BID, BIRC5, BIRC6, BNIP1, BNIP3, BNIP3L, CALCOCO2, CAMKK2, CANX, CAPN1, CAPN10, CAPN2, CAPNS1, CASP1, CASP3, CASP4, CASP8, CCL2, CCR2, CD46, CDKN1A, CDKN1B, CDKN2A, CFLAR, CHMP2B, CHMP4B, CLN3, CTSB, CTSD, CTSL, CX3CL1, CXCR4, DAPK1, DAPK2, DDIT3, DIRAS3, DLC1, DNAJB1, DNAJB9, DRAM1, EDEM1, EEF2, EEF2K, EGFR, EIF2AK2, EIF2AK3, EIF2S1, EIF4EBP1, EIF4G1, ERBB2, ERN1, ERO1A, FADD, FAS, FKBP1A, FKBP1B, FOS, FOXO1, FOXO3, GAA, GABARAP, GABARAPL1, GABARAPL2, GAPDH, GNAI3, GOPC, GRID1, GRID2, HDAC1, HDAC6, HGS, HIF1A, HSP90AB1, HSPA5, HSPA8, HSPB8, IFNG, IKBKB, IKBKE, IL24, IRGM, ITGA3, ITGA6, ITGB1, ITGB4, ITPR1, KIF5B, KLHL24, LAMP1, LAMP2, MAP1LC3A, MAP1LC3B, MAP1LC3C, MAP2K7, MAPK1, MAPK3, MAPK8, MAPK8IP1, MAPK9, MBTPS2, MLST8, MTMR14, MTOR, MYC, NAF1, NAMPT, NBR1, NCKAP1, NFE2L2, NFKB1, NKX2-3, NLRC4, NPC1, NRG1, NRG2, NRG3, P4HB, PARP1, PEA15, PELP1, PEX14, PEX3, PIK3C3, PIK3R4, PINK1, PPP1R15A, PRKAB1, PRKAR1A, PRKCD, PRKCQ, PRKN, PTEN, PTK6, RAB11A, RAB1A, RAB24, RAB33B, RAB5A, RAB7A, RAC1, RACK1, RAF1, RB1, RB1CC1, RELA, RGS19, RHEB, RPS6KB1, RPTOR, RUBCN, SAR1A, SERPINA1, SESN2, SH3GLB1, SIRT1, SIRT2, SPHK1, SPNS1, SQSTM1, ST13, STK11, SUPT20H, TBK1, TM9SF1, TMEM74, TNFSF10, TP53, TP53INP2, TP63, TP73, TSC1, TSC2, TUSC1, ULK1, ULK2, ULK3, USP10, UVRAG, VAMP3, VAMP7, VEGFA, VMP1, WDFY3, WDR45, WDR45B, WIPI1, WIPI2, ZFYVE1
Column: DataSheet_2.docx-0-Symbol
Caption: the TCGA database, and 232 ATGs were extracted from the Human Autophagy Database ( **Supplementary Material 2**)  Click here for additional data file

Paper: PMC7871905
